Paper: PMC6501285 (part 1 of 2)
Gene lists read by software from the paper's tables and supplementary files (Rummagene). Names were converted to human gene symbols, whatever the organism studied; row order is not kept.

Column: 13075_2019_1894_MOESM3_ESM.xlsx-GO-Plot-Input
Caption: PBMCs and exposed to resting RA PBMCs, we observed 847 DEGs in total, with 2**3**  Table S3. Number of reads successfully mapped and assigned to the metafeature “gene” per sample. (XLSX 3343 kb)
Genes (806): ABCA1 ABCA8 ABI3BP ACAN ACKR3 ACOX2 ACSL1 ACSL5 ACTA2 ACTG2 ACVR2A ADAM28 ADAMDEC1 ADAMTS12 ADAMTS16 ADAMTS4 ADAMTS9 ADAMTSL1 ADAP1 ADCY8 ADGRD1 ADM ADORA2A ADRA2C AFAP1L1 AFF3 AIM2 AKAP6 ALDH1A3 AMPD3 ANKH ANKRD36 ANPEP AOC2 AOC3 AOX1 APBA2 APOBEC3D APOL1 APOL2 APOL3 APOL4 APOL6 AQP1 ARFGEF3 ARHGAP30 ARHGAP45 ARHGEF37 ARMH4 ARNT2 ART3 ASB5 ASCL2 ASIC1 ATF3 ATP13A3 B2M BAIAP3 BATF2 BATF3 BCL2A1 BDKRB1 BDKRB2 BEX1 BIRC3 BMAL2 BMP2 BOC BST2 BTN3A1 BTN3A2 BTN3A3 C17orf107 C1QTNF1 C1R C1S C2orf72 C2orf92 C3 C3orf80 CA12 CA9 CABP1 CACNB4 CALHM6 CAMK2N1 CAPN3 CASKIN1 CASP1 CC2D2A CCDC28B CCDC68 CCDC80 CCDC85A CCL20 CCL26 CCL3 CCL5 CCL7 CCL8 CCR1 CCR7 CD163 CD163L1 CD200 CD247 CD248 CD274 CD38 CD40 CD44 CD53 CD55 CD74 CD82 CD83 CD96 CDCP1 CDH6 CDK18 CDKN2B CEACAM1 CEBPB CFAP251 CFAP58 CFAP69 CFH CFHR3 CFI CFLAR CHI3L1 CHI3L2 CHST6 CIITA CIMAP1B CLDN1 CLDN23 CLDN7 CLEC2B CLEC3B CLGN CLIC6 CLU CMKLR1 CMPK2 CNGA3 CNIH3 CNTNAP3B COL10A1 COL12A1 COL14A1 COL15A1 COL1A1 COL1A2 COL21A1 COL2A1 COL4A1 COL5A1 COL7A1 COMP COMTD1 COPZ2 COXFA4L3 CP CPA4 CPD CPED1 CPM CPN2 CPXM1 CPXM2 CRABP2 CSF1 CSF2 CSF3 CSGALNACT1 CTSS CX3CL1 CXCL1 CXCL10 CXCL11 CXCL16 CXCL2 CXCL3 CXCL5 CXCL6 CXCL8 CXCL9 CXCR4 CYB5R2 CYBB DAPK2 DAZL DCLK1 DCLK3 DCN DDX60 DDX60L DENND1A DENND2A DEPTOR DGKG DLX2 DLX5 DNAI3 DNAJC12 DNER DOCK8 DOK6 DPP4 DRAXIN DSP DTNA DTX3L DTX4 DUOX2 DUSP4 DUSP5 DUSP6 DYNC1I1 EBF2 EBI3 ECM2 EEF1A2 EFEMP1 EFNA5 EFNB3 EHF EID3 ELN ELOVL7 ENC1 ENDOD1 ENPEP EPB41L3 EPGN EPOR EPSTI1 ERAP2 ERC2 EREG ERG ERMN ERO1A ESM1 ETV4 ETV7 EXTL1 EXTL2 F2RL1 F2RL2 FAIM2 FAM111A FAM167A FAM167B FAM20A FBXO2 FBXO32 FBXO6 FCER1G FCGR3A FCMR FCRLA FGF11 FGF14 FGF2 FGFR2 FHL1 FKBP7 FLG FLVCR2 FOSL1 FPR2 FTH1 FYB1 GALNT1 GALNT10 GALNT15 GALNT16 GALNT5 GASK1B GBP1 GBP2 GBP3 GBP4 GBP5 GCH1 GDF6 GDNF GDPD5 GFPT2 GIMAP2 GJD3 GK GK3 GLS GLYATL1 GMFG GNG11 GNLY GPAM GPR160 GPR35 GPR68 GPR84 GPRC5A GRAMD1B GREB1 GREM2 GRIA1 GRIK2 GRIN2A GRIP2 GSAP GSTA4 GUCY1A2 HACD4 HCK HELZ2 HEPHL1 HERC6 HFE HIVEP2 HLA-A HLA-B HLA-C HLA-DQA1 HLA-DQB1 HLA-DRB1 HLA-DRB5 HLA-E HMCN1 HMGA2 HOMER2 HRCT1 HS3ST3B1 HS6ST2 HSD11B1 HSD17B6 HSPB6 HSPB7 HTRA1 ICAM1 ICAM4 ICAM5 ICOSLG ID3 ID4 IDO1 IFI27 IFI30 IFI35 IFI44 IFI44L IFI6 IFIH1 IFIT2 IFIT3 IFITM1 IFITM10 IFITM2 IGF1 IGFBP5 IGFBP6 IGFLR1 IGSF1 IKZF1 IL10RA IL11 IL12A IL12RB1 IL15 IL15RA IL18BP IL18R1 IL1A IL1B IL24 IL2RA IL2RB IL32 IL33 IL33R IL4I1 IL6 IL7 IL7R INSIG1 IRAG1 IRAK2 IRAK3 IRF1 IRF7 IRF8 ISG15 ISG20 ISLR ISM2 ITGA11 ITGA4 ITGA8 ITGAL ITGAM ITGB3 ITGBL1 ITIH5 ITK ITPRIP JADE2 JAG1 KANK1 KAZALD1 KCNC3 KCNJ2 KCNN3 KCNN4 KCTD4 KDELR3 KIF26B KISS1R KLF4 KLF5 KLHL13 KREMEN1 KRT16 KRT17 KRT18 KRT33B KRTAP1-1 KYNU L1CAM LAMB1 LAMB3 LAP3 LBP LCP1 LDB2 LDHD LDLRAD4 LGALS9 LGI4 LIF LMO7 LMOD1 LPXN LRIG1 LRRC10B LRRC15 LRRC17 LRRC61 LSAMP LSP1 LVRN LY75 LYN LYZ MAFB MAFF MAGED1 MAGI1 MAMDC2 MAP3K5 MAP3K7CL MARCHF3 MCTP2 MDK MECOM MEDAG MEFV MEGF10 MEST MEX3B MFAP5 MGARP MGAT3 MGAT4A MGLL MGP MME MMP1 MMP10 MMP11 MMP12 MMP13 MMP16 MMP25 MMP3 MMP8 MMP9 MN1 MRAP2 MT1A MT1E MT1F MT1G MT1M MT1X MT2A MT3 MTHFD2L MUC13 MX1 MX2 MYB MYEOV MYOCD MYORG N4BP2L1 N4BP3 NAGS NALCN NAMPT NAP1L3 NCAM2 NDP NDRG4 NECTIN3 NEDD4L NFE2L3 NFKBIA NFKBIZ NINJ1 NKAPL NLRC5 NLRP3 NOD2 NOG NOS2 NPM3 NPPB NPR3 NRCAM NREP NRK NRXN3 NT5E NTN1 NYAP1 OAS1 OAS2 OAS3 OASL OLAH OLFM2 OLFML2B OSBPL7 OSCAR P2RX4 P2RX6 P2RX7 PADI2 PANX2 PAPPA2 PARM1 PARP12 PARP14 PARP9 PC PCDH10 PCYOX1L PDCD1LG2 PDE10A PDE11A PDE2A PDE4C PDE4D PDE5A PDPN PDZD4 PDZK1IP1 PELI1 PF4V1 PFKFB2 PFKFB3 PFKFB4 PHLDA1 PI3 PID1 PIEZO2 PIK3R5 PILRA PIM2 PKIB PLA1A PLA2G5 PLAAT4 PLAC9 PLCH1 PLD1 PLD5 PLEK PLPPR4 PLSCR1 PLXDC2 PODNL1 POSTN POU2F2 PPIC PPIF PPP1R16B PPP4R4 PRELP PREX1 PRICKLE2 PRPS1 PRRG4 PRRX1 PRSS23 PSD4 PSMB10 PSME2 PTAFR PTGS2 PTH1R PTPRC PTPRH PTPRN PTPRQ PTX3 PYCR1 QSOX1 RAB27B RAB39B RASD1 RASSF9 RBM47 RBP1 RCSD1 REC8 REEP2 RGS16 RHBDF2 RHOD RIGI RIMS1 RIPOR3 RMI2 RND3 RNF144A RNF144B RNF213 ROR1 RPL22L1 RPS4Y1 RRAD RSAD2 RSPO3 RTKN2 RTP4 S100P S1PR3 SAA1 SAA2 SAMD11 SAMD9L SAMHD1 SAMSN1 SAT1 SCFD2 SCN2A SCN9A SCRG1 SCUBE3 SDK1 SEC16B SECTM1 SEMA4D SERPINA9 SERPINB2 SERPINB3 SERPINB4 SERPINB7 SERPINE2 SERPING1 SERTAD4 SESN3 SFRP4 SGCD SH2B2 SHC3 SLAMF7 SLAMF8 SLC12A7 SLC12A8 SLC14A1 SLC15A3 SLC16A6 SLC16A8 SLC16A9 SLC22A2 SLC22A4 SLC26A4 SLC2A5 SLC37A2 SLC39A14 SLC39A8 SLC43A3 SLC45A1 SLC47A1 SLC5A3 SLC7A2 SLC8A2 SLC8A3 SLIT2 SLIT3 SMC2 SMOX SMTNL1 SNAP25 SNX10 SOCS3 SOD2 SOX5 SP6 SPARC SPATA18 SPOCK1 SPOCK2 SPSB1 SPTA1 SQOR STARD8 STC1 STEAP1 STEAP2 STK38L STX11 STYK1 SULF2 SYNDIG1 SYT12 SYT7 SYTL3 TACSTD2 TAGLN TBX3 TESK2 TET1 TFPI2 TFR2 TGFA TGIF1 TGM2 THBS2 THEMIS2 THSD1 TINAGL1 TLR2 TM4SF1 TM4SF20 TMEM132A TMEM132B TMEM140 TMEM158 TMEM229B TMEM255B TMEM51 TMEM59L TMEM71 TMEM74B TNFAIP2 TNFAIP3 TNFAIP6 TNFRSF14 TNFRSF1B TNFSF10 TNFSF13B TNFSF14 TNIP3 TP53 TP53I3 TPD52 TPD52L1 TRAF1 TRIB1 TRIM36 TRIM69 TRO TRPA1 TRPM2 TSHZ2 TSPAN2 TUBB3 TWIST2 TXNDC16 TYMP UACA UBE2L6 UCN2 UNC13D UPP1 VCAN VEGFA VMO1 VWA5A VWA8 WARS1 WDR86 WNK4 WNT5A WWC1 XIRP1 ZC3H12A ZMYND15 ZNF792 ZSWIM5

Column: 13075_2019_1894_MOESM3_ESM.xlsx-GO-Plot-Approved_symbol
Caption: PBMCs and exposed to resting RA PBMCs, we observed 847 DEGs in total, with 2**3**  Table S3. Number of reads successfully mapped and assigned to the metafeature “gene” per sample. (XLSX 3343 kb)
Genes (828): ABCA1 ABCA8 ABI3BP ACAN ACKR3 ACOX2 ACSL1 ACSL5 ACTA2 ACTG2 ACVR2A ADAM28 ADAMDEC1 ADAMTS12 ADAMTS16 ADAMTS4 ADAMTS9 ADAMTSL1 ADAP1 ADCY8 ADGRD1 ADM ADORA2A ADRA2C AFAP1L1 AFF3 AIM2 AKAP6 ALDH1A3 AMPD3 ANKH ANKRD36 ANPEP AOC2 AOC3 AOX1 APBA2 APOBEC3D APOL1 APOL2 APOL3 APOL4 APOL6 AQP1 ARFGEF3 ARHGAP30 ARHGAP45 ARHGEF37 ARID4A ARMH4 ARNT2 ART3 ASB5 ASCL2 ASIC1 ATF3 ATP13A3 B2M BAIAP3 BATF2 BATF3 BCL2A1 BDKRB1 BDKRB2 BEX1 BIRC3 BMAL2 BMP2 BOC BST2 BTN3A1 BTN3A2 BTN3A3 C17orf107 C1QTNF1 C1R C1S C2orf72 C2orf92 C3 C3orf80 CA12 CA9 CABP1 CACNB4 CALHM6 CAMK2N1 CAPN3 CASKIN1 CASP1 CC2D2A CCDC28B CCDC68 CCDC80 CCDC85A CCL20 CCL26 CCL3 CCL5 CCL7 CCL8 CCR1 CCR7 CD163 CD163L1 CD200 CD247 CD248 CD274 CD38 CD40 CD44 CD53 CD55 CD74 CD82 CD83 CD96 CDCP1 CDH6 CDK18 CDKN2B CEACAM1 CEBPB CFAP251 CFAP58 CFAP69 CFH CFHR3 CFI CFLAR CHI3L1 CHI3L2 CHST6 CIITA CIMAP1B CLDN1 CLDN23 CLDN7 CLEC2B CLEC3B CLGN CLIC6 CLU CMKLR1 CMPK2 CNGA3 CNIH3 CNKSR3 CNTNAP3B COL10A1 COL12A1 COL14A1 COL15A1 COL1A1 COL1A2 COL21A1 COL2A1 COL4A1 COL5A1 COL7A1 COMP COMTD1 COPZ2 COXFA4L3 CP CPA4 CPD CPED1 CPM CPN2 CPNE2 CPXM1 CPXM2 CRABP2 CSF1 CSF2 CSF3 CSGALNACT1 CTSS CX3CL1 CXCL1 CXCL10 CXCL11 CXCL16 CXCL2 CXCL3 CXCL5 CXCL6 CXCL8 CXCL9 CXCR4 CYB5R2 CYBB CYP11B2 DAPK2 DAZL DCLK1 DCLK3 DCN DDX60 DDX60L DENND1A DENND2A DEPTOR DGKG DLX2 DLX5 DNAI3 DNAJC12 DNER DOCK8 DOK6 DPP4 DRAXIN DSP DTNA DTX3L DTX4 DUOX2 DUSP4 DUSP5 DUSP6 DYNC1I1 EBF2 EBI3 ECM2 EEF1A2 EFEMP1 EFNA5 EFNB3 EHF EID3 ELN ELOVL7 ENC1 ENDOD1 ENPEP EPB41L3 EPGN EPOR EPSTI1 ERAP2 ERC2 EREG ERG ERMN ERO1A ESM1 ETV4 ETV7 EXTL1 EXTL2 F2RL1 F2RL2 FAIM2 FAM111A FAM167A FAM167B FAM20A FBXO2 FBXO32 FBXO6 FCER1G FCGR3A FCMR FCRLA FGF11 FGF13 FGF14 FGF2 FGFR1 FGFR2 FHL1 FKBP7 FLG FLVCR2 FOSL1 FPR2 FTH1 FYB1 GALNT1 GALNT10 GALNT15 GALNT16 GALNT18 GALNT5 GALNTL5 GASK1B GBP1 GBP2 GBP3 GBP4 GBP5 GCH1 GDF6 GDNF GDPD5 GFPT2 GIMAP2 GJD3 GK GK3 GLS GLS2 GLYATL1 GMFG GNG11 GNLY GPAM GPR160 GPR35 GPR68 GPR84 GPRC5A GRAMD1B GREB1 GREM2 GRIA1 GRIK2 GRIK5 GRIN2A GRIP2 GSAP GSTA4 GUCY1A2 HACD4 HCK HELZ2 HEPHL1 HERC6 HFE HIVEP2 HLA-A HLA-B HLA-C HLA-DQA1 HLA-DQB1 HLA-DRB1 HLA-DRB5 HLA-E HMCN1 HMGA2 HOMER2 HRCT1 HS3ST3B1 HS6ST2 HSD11B1 HSD17B6 HSPB6 HSPB7 HTRA1 ICAM1 ICAM4 ICAM5 ICOSLG ID3 ID4 IDO1 IFI27 IFI30 IFI35 IFI44 IFI44L IFI6 IFIH1 IFIT2 IFIT3 IFITM1 IFITM10 IFITM2 IGF1 IGFBP5 IGFBP6 IGFLR1 IGSF1 IKZF1 IL10RA IL11 IL12A IL12RB1 IL15 IL15RA IL18BP IL18R1 IL1A IL1B IL24 IL2RA IL2RB IL32 IL33 IL33R IL4I1 IL6 IL7 IL7R INSIG1 IRAG1 IRAK2 IRAK3 IRF1 IRF7 IRF8 ISG15 ISG20 ISLR ISM2 ITGA11 ITGA4 ITGA8 ITGAL ITGAM ITGB3 ITGBL1 ITIH5 ITK ITPRIP JADE2 JAG1 KANK1 KAZALD1 KCNC3 KCNJ2 KCNN3 KCNN4 KCTD4 KDELR3 KIF26B KISS1R KLF4 KLF5 KLHL13 KREMEN1 KRT16 KRT17 KRT18 KRT33B KRTAP1-1 KYNU L1CAM LAMB1 LAMB3 LAP3 LBP LCP1 LDB2 LDHD LDLRAD4 LGALS9 LGI4 LIF LMO7 LMOD1 LPXN LRIG1 LRRC10B LRRC15 LRRC17 LRRC61 LSAMP LSP1 LVRN LY75 LYN LYZ MAFB MAFF MAGED1 MAGI1 MAMDC2 MAP3K5 MAP3K7CL MARCHF3 MCTP2 MDK MECOM MEDAG MEFV MEGF10 MEST MEX3B MFAP5 MGARP MGAT3 MGAT4A MGLL MGP MME MMP1 MMP10 MMP11 MMP12 MMP13 MMP16 MMP25 MMP3 MMP8 MMP9 MN1 MOGAT3 MRAP2 MT1A MT1E MT1F MT1G MT1M MT1X MT2A MT3 MTHFD2L MUC13 MX1 MX2 MYB MYEOV MYOCD MYORG N4BP2L1 N4BP3 NAGS NALCN NAMPT NANOS2 NAP1L3 NCAM2 NDP NDRG4 NECTIN3 NEDD4L NFE2L3 NFKBIA NFKBIZ NINJ1 NKAPL NLRC5 NLRP3 NOD2 NOG NOS2 NPM3 NPPB NPR3 NPRL3 NRCAM NREP NRK NRXN3 NT5E NTN1 NYAP1 OAS1 OAS2 OAS3 OASL OLAH OLFM2 OLFML2B OSBPL7 OSCAR P2RX4 P2RX6 P2RX7 PADI2 PANX2 PAPPA2 PARM1 PARP12 PARP14 PARP9 PC PCDH10 PCYOX1L PDCD1LG2 PDE10A PDE11A PDE2A PDE4C PDE4D PDE5A PDPN PDZD4 PDZK1IP1 PELI1 PF4V1 PFKFB2 PFKFB3 PFKFB4 PHLDA1 PI3 PID1 PIEZO2 PIK3R5 PILRA PIM2 PKIB PLA1A PLA2G5 PLAAT4 PLAC9 PLCH1 PLD1 PLD5 PLEK PLPPR4 PLSCR1 PLXDC2 PODNL1 PODXL POSTN POU2F2 PPIC PPIF PPP1R16B PPP4R4 PRELP PREX1 PRICKLE2 PRKCSH PRPS1 PRRG4 PRRX1 PRSS23 PSD4 PSMB10 PSME2 PTAFR PTGS2 PTH1R PTPRC PTPRH PTPRN PTPRQ PTPRR PTX3 PYCR1 QSOX1 RAB27B RAB39B RASD1 RASSF9 RBM47 RBP1 RCSD1 REC8 REEP2 RGS16 RHBDF2 RHOD RIGI RIMS1 RIPOR3 RMI2 RND3 RNF144A RNF144B RNF213 ROR1 RORA RPL22L1 RPS4Y1 RRAD RSAD2 RSPO3 RTKN2 RTP4 S100G S100P S1PR3 SAA1 SAA2 SAMD11 SAMD9L SAMHD1 SAMSN1 SAT1 SCFD2 SCN2A SCN9A SCRG1 SCUBE3 SDK1 SEC16B SECTM1 SEMA4D SERPINA9 SERPINB2 SERPINB3 SERPINB4 SERPINB7 SERPINE2 SERPING1 SERTAD4 SESN3 SFRP4 SGCD SH2B2 SHC3 SLAMF7 SLAMF8 SLC12A7 SLC12A8 SLC14A1 SLC15A3 SLC16A6 SLC16A8 SLC16A9 SLC22A2 SLC22A4 SLC26A4 SLC2A5 SLC37A2 SLC38A1 SLC39A14 SLC39A8 SLC43A3 SLC45A1 SLC47A1 SLC5A3 SLC7A2 SLC8A2 SLC8A3 SLIT1 SLIT2 SLIT3 SMC2 SMOX SMTNL1 SNAP25 SNX10 SOCS3 SOD2 SOX5 SP6 SPARC SPATA18 SPOCK1 SPOCK2 SPSB1 SPTA1 SQOR STARD8 STC1 STEAP1 STEAP2 STK38L STX11 STYK1 SULF2 SYNDIG1 SYT12 SYT7 SYTL3 TACSTD2 TAGLN TBX3 TESK2 TET1 TFPI2 TFR2 TGFA TGIF1 TGM2 THBS2 THEMIS2 THSD1 TINAGL1 TLR2 TM4SF1 TM4SF20 TMEM132A TMEM132B TMEM140 TMEM158 TMEM229B TMEM255B TMEM51 TMEM59L TMEM71 TMEM74B TNFAIP2 TNFAIP3 TNFAIP6 TNFRSF14 TNFRSF1B TNFSF10 TNFSF13B TNFSF14 TNIP3 TOX4 TP53 TP53I3 TPD52 TPD52L1 TRAF1 TRIB1 TRIM36 TRIM69 TRO TRPA1 TRPM2 TSHZ2 TSPAN2 TUBB3 TWIST2 TXNDC16 TYMP UACA UBE2L6 UCN2 UNC13D UPP1 UTS2 VCAN VEGFA VMO1 VWA5A VWA8 WARS1 WDR86 WNK4 WNT5A WWC1 XIRP1 ZC3H12A ZMYND15 ZNF792 ZSWIM5

Column: 13075_2019_1894_MOESM3_ESM.xlsx-GO-Plot-HGNC_ID
Caption: PBMCs and exposed to resting RA PBMCs, we observed 847 DEGs in total, with 2**3**  Table S3. Number of reads successfully mapped and assigned to the metafeature “gene” per sample. (XLSX 3343 kb)
Genes (828): ABCA1 ABCA8 ABI3BP ACAN ACKR3 ACOX2 ACSL1 ACSL5 ACTA2 ACTG2 ACVR2A ADAM28 ADAMDEC1 ADAMTS12 ADAMTS16 ADAMTS4 ADAMTS9 ADAMTSL1 ADAP1 ADCY8 ADGRD1 ADM ADORA2A ADRA2C AFAP1L1 AFF3 AIM2 AKAP6 ALDH1A3 AMPD3 ANKH ANKRD36 ANPEP AOC2 AOC3 AOX1 APBA2 APOBEC3D APOL1 APOL2 APOL3 APOL4 APOL6 AQP1 ARFGEF3 ARHGAP30 ARHGAP45 ARHGEF37 ARID4A ARMH4 ARNT2 ART3 ASB5 ASCL2 ASIC1 ATF3 ATP13A3 B2M BAIAP3 BATF2 BATF3 BCL2A1 BDKRB1 BDKRB2 BEX1 BIRC3 BMAL2 BMP2 BOC BST2 BTN3A1 BTN3A2 BTN3A3 C17orf107 C1QTNF1 C1R C1S C2orf72 C2orf92 C3 C3orf80 CA12 CA9 CABP1 CACNB4 CALHM6 CAMK2N1 CAPN3 CASKIN1 CASP1 CC2D2A CCDC28B CCDC68 CCDC80 CCDC85A CCL20 CCL26 CCL3 CCL5 CCL7 CCL8 CCR1 CCR7 CD163 CD163L1 CD200 CD247 CD248 CD274 CD38 CD40 CD44 CD53 CD55 CD74 CD82 CD83 CD96 CDCP1 CDH6 CDK18 CDKN2B CEACAM1 CEBPB CFAP251 CFAP58 CFAP69 CFH CFHR3 CFI CFLAR CHI3L1 CHI3L2 CHST6 CIITA CIMAP1B CLDN1 CLDN23 CLDN7 CLEC2B CLEC3B CLGN CLIC6 CLU CMKLR1 CMPK2 CNGA3 CNIH3 CNKSR3 CNTNAP3B COL10A1 COL12A1 COL14A1 COL15A1 COL1A1 COL1A2 COL21A1 COL2A1 COL4A1 COL5A1 COL7A1 COMP COMTD1 COPZ2 COXFA4L3 CP CPA4 CPD CPED1 CPM CPN2 CPNE2 CPXM1 CPXM2 CRABP2 CSF1 CSF2 CSF3 CSGALNACT1 CTSS CX3CL1 CXCL1 CXCL10 CXCL11 CXCL16 CXCL2 CXCL3 CXCL5 CXCL6 CXCL8 CXCL9 CXCR4 CYB5R2 CYBB CYP11B2 DAPK2 DAZL DCLK1 DCLK3 DCN DDX60 DDX60L DENND1A DENND2A DEPTOR DGKG DLX2 DLX5 DNAI3 DNAJC12 DNER DOCK8 DOK6 DPP4 DRAXIN DSP DTNA DTX3L DTX4 DUOX2 DUSP4 DUSP5 DUSP6 DYNC1I1 EBF2 EBI3 ECM2 EEF1A2 EFEMP1 EFNA5 EFNB3 EHF EID3 ELN ELOVL7 ENC1 ENDOD1 ENPEP EPB41L3 EPGN EPOR EPSTI1 ERAP2 ERC2 EREG ERG ERMN ERO1A ESM1 ETV4 ETV7 EXTL1 EXTL2 F2RL1 F2RL2 FAIM2 FAM111A FAM167A FAM167B FAM20A FBXO2 FBXO32 FBXO6 FCER1G FCGR3A FCMR FCRLA FGF11 FGF13 FGF14 FGF2 FGFR1 FGFR2 FHL1 FKBP7 FLG FLVCR2 FOSL1 FPR2 FTH1 FYB1 GALNT1 GALNT10 GALNT15 GALNT16 GALNT18 GALNT5 GALNTL5 GASK1B GBP1 GBP2 GBP3 GBP4 GBP5 GCH1 GDF6 GDNF GDPD5 GFPT2 GIMAP2 GJD3 GK GK3 GLS GLS2 GLYATL1 GMFG GNG11 GNLY GPAM GPR160 GPR35 GPR68 GPR84 GPRC5A GRAMD1B GREB1 GREM2 GRIA1 GRIK2 GRIK5 GRIN2A GRIP2 GSAP GSTA4 GUCY1A2 H2BC4 HACD4 HCK HELZ2 HEPHL1 HERC6 HFE HIVEP2 HLA-A HLA-B HLA-C HLA-DQA1 HLA-DQB1 HLA-DRB1 HLA-DRB5 HLA-E HMCN1 HMGA2 HOMER2 HRCT1 HS3ST3B1 HS6ST2 HSD11B1 HSD17B6 HSPB6 HSPB7 HTRA1 ICAM1 ICAM4 ICAM5 ICOSLG ID3 ID4 IDO1 IFI27 IFI30 IFI35 IFI44 IFI44L IFI6 IFIH1 IFIT2 IFIT3 IFITM1 IFITM10 IFITM2 IGF1 IGFBP5 IGFBP6 IGFLR1 IGSF1 IKZF1 IL10RA IL11 IL12A IL12RB1 IL15 IL15RA IL18BP IL18R1 IL1A IL1B IL24 IL2RA IL2RB IL32 IL33 IL33R IL4I1 IL6 IL7 IL7R INSIG1 IRAG1 IRAK2 IRAK3 IRF1 IRF7 IRF8 ISG15 ISG20 ISLR ISM2 ITGA11 ITGA4 ITGA8 ITGAL ITGAM ITGB3 ITGBL1 ITIH5 ITK ITPRIP JADE2 JAG1 KANK1 KAZALD1 KCNC3 KCNJ2 KCNN3 KCNN4 KCTD4 KDELR3 KIF26B KISS1R KLF4 KLF5 KLHL13 KREMEN1 KRT16 KRT17 KRT18 KRT33B KRTAP1-1 KYNU L1CAM LAMB1 LAMB3 LAP3 LBP LCP1 LDB2 LDHD LDLRAD4 LGALS9 LGI4 LIF LMO7 LMOD1 LPXN LRIG1 LRRC10B LRRC15 LRRC17 LRRC61 LSAMP LSP1 LVRN LY75 LYN LYZ MAFB MAFF MAGED1 MAGI1 MAMDC2 MAP3K5 MAP3K7CL MARCHF3 MCTP2 MDK MECOM MEDAG MEFV MEGF10 MEST MEX3B MFAP5 MGARP MGAT3 MGAT4A MGLL MGP MME MMP1 MMP10 MMP11 MMP12 MMP13 MMP16 MMP25 MMP3 MMP8 MMP9 MN1 MOGAT3 MRAP2 MT1A MT1E MT1F MT1G MT1M MT1X MT2A MT3 MTHFD2L MUC13 MX1 MX2 MYB MYEOV MYOCD MYORG N4BP2L1 N4BP3 NAGS NALCN NAMPT NANOS2 NAP1L3 NCAM2 NDP NDRG4 NECTIN3 NEDD4L NFE2L3 NFKBIA NFKBIZ NINJ1 NKAPL NLRC5 NLRP3 NOD2 NOG NOS2 NPM3 NPPB NPR3 NPRL3 NRCAM NREP NRK NRXN3 NT5E NTN1 NYAP1 OAS1 OAS2 OAS3 OASL OLAH OLFM2 OLFML2B OSBPL7 OSCAR P2RX4 P2RX6 P2RX7 PADI2 PANX2 PAPPA2 PARM1 PARP12 PARP14 PARP9 PC PCDH10 PCYOX1L PDCD1LG2 PDE11A PDE2A PDE4C PDE4D PDE5A PDPN PDZD4 PDZK1IP1 PELI1 PF4V1 PFKFB2 PFKFB3 PFKFB4 PHLDA1 PI3 PID1 PIEZO2 PIK3R5 PILRA PIM2 PKIB PLA1A PLA2G5 PLAAT4 PLAC9 PLCH1 PLD1 PLD5 PLEK PLPPR4 PLSCR1 PLXDC2 PODNL1 PODXL POSTN POU2F2 PPIC PPIF PPP1R16B PPP4R4 PRELP PREX1 PRICKLE2 PRKCSH PRPS1 PRRG4 PRRX1 PRSS23 PSD4 PSMB10 PSME2 PTAFR PTGS2 PTH1R PTPRC PTPRH PTPRN PTPRQ PTPRR PTX3 PYCR1 QSOX1 RAB27B RAB39B RASD1 RASSF9 RBM47 RBP1 RCSD1 REC8 REEP2 RGS16 RHBDF2 RHOD RIGI RIMS1 RIPOR3 RMI2 RND3 RNF144A RNF144B RNF213 ROR1 RORA RPL22L1 RPS4Y1 RRAD RSAD2 RSPO3 RTKN2 RTP4 S100G S100P S1PR3 SAA1 SAA2 SAMD11 SAMD9L SAMHD1 SAMSN1 SAT1 SCFD2 SCN2A SCN9A SCRG1 SCUBE3 SDK1 SEC16B SECTM1 SEMA4D SERPINA9 SERPINB2 SERPINB3 SERPINB4 SERPINB7 SERPINE2 SERPING1 SERTAD4 SESN3 SFRP4 SGCD SH2B2 SHC3 SLAMF7 SLAMF8 SLC12A7 SLC12A8 SLC14A1 SLC15A3 SLC16A6 SLC16A8 SLC16A9 SLC22A2 SLC22A4 SLC26A4 SLC2A5 SLC37A2 SLC38A1 SLC39A14 SLC39A8 SLC43A3 SLC45A1 SLC47A1 SLC5A3 SLC7A2 SLC8A2 SLC8A3 SLIT1 SLIT2 SLIT3 SMC2 SMOX SMTNL1 SNAP25 SNX10 SOCS3 SOD2 SOX5 SP6 SPARC SPATA18 SPOCK1 SPOCK2 SPSB1 SPTA1 SQOR STARD8 STC1 STEAP1 STEAP2 STK38L STX11 STYK1 SULF2 SYNDIG1 SYT12 SYT7 SYTL3 TACSTD2 TAGLN TBX3 TESK2 TET1 TFPI2 TFR2 TGFA TGIF1 TGM2 THBS2 THEMIS2 THSD1 TINAGL1 TLR2 TM4SF1 TM4SF20 TMEM132A TMEM132B TMEM140 TMEM158 TMEM229B TMEM255B TMEM51 TMEM59L TMEM71 TMEM74B TNFAIP2 TNFAIP3 TNFAIP6 TNFRSF14 TNFRSF1B TNFSF10 TNFSF13B TNFSF14 TNIP3 TOX4 TP53 TP53I3 TPD52 TPD52L1 TRAF1 TRIB1 TRIM36 TRIM69 TRO TRPA1 TRPM2 TSHZ2 TSPAN2 TUBB3 TWIST2 TXNDC16 TYMP UACA UBE2L6 UCN2 UNC13D UPP1 UTS2 VCAN VEGFA VMO1 VWA5A VWA8 WARS1 WDR86 WNK4 WNT5A WWC1 XIRP1 ZC3H12A ZMYND15 ZNF792 ZSWIM5

Column: 13075_2019_1894_MOESM3_ESM.xlsx-DOWNREGULATED-Input
Caption: PBMCs and exposed to resting RA PBMCs, we observed 847 DEGs in total, with 2**3**  Table S3. Number of reads successfully mapped and assigned to the metafeature “gene” per sample. (XLSX 3343 kb)
Genes (230): ABCA8 ACAN ACOX2 ACTA2 ACTG2 ACVR2A ADAMTS12 ADAMTS16 ADAMTSL1 ADRA2C AFF3 AKAP6 ANKH AQP1 ARMH4 ARNT2 ASB5 ASIC1 C17orf107 C3orf80 CACNB4 CC2D2A CCDC28B CCDC80 CCDC85A CD248 CDH6 CDKN2B CFI CHST6 CLEC3B CMKLR1 CNTNAP3B COL12A1 COL14A1 COL15A1 COL1A1 COL1A2 COL21A1 COL2A1 COL4A1 COL5A1 COMP COMTD1 COPZ2 CPA4 CRABP2 DCLK1 DEPTOR DLX2 DLX5 DNAI3 DNAJC12 DSP DYNC1I1 ECM2 EFEMP1 EFNA5 EFNB3 ELN ENDOD1 EPGN ERG ERMN EXTL1 EXTL2 F2RL1 F2RL2 FAIM2 FGF14 FGFR2 FHL1 FKBP7 FLG GALNT1 GALNT10 GALNT16 GALNT5 GASK1B GDF6 GDPD5 GLS GPAM GREM2 GRIK2 GSTA4 HACD4 HMCN1 HOMER2 HRCT1 HSD17B6 HSPB6 HSPB7 HTRA1 ID3 ID4 IFITM10 IFITM2 IGF1 IGFBP6 IGSF1 IRAG1 ISLR ITGA11 ITGA4 ITGA8 ITGBL1 ITIH5 JAG1 KANK1 KAZALD1 KCNN4 KDELR3 KIF26B KLF4 KLHL13 KRT16 KRT17 KRT18 KRTAP1-1 LAMB1 LDB2 LDHD LDLRAD4 LMO7 LMOD1 LRRC17 LSAMP LSP1 MAGED1 MAGI1 MAMDC2 MAP3K7CL MECOM MEST MEX3B MFAP5 MGARP MGP MMP11 MMP16 MN1 MRAP2 MYORG NALCN NAP1L3 NCAM2 NDRG4 NPM3 NPR3 NREP NRXN3 OLFM2 OLFML2B OSBPL7 P2RX6 PADI2 PAPPA2 PC PCDH10 PCYOX1L PDE11A PDE5A PFKFB2 PIEZO2 PKIB PLA2G5 PLAC9 PLD5 PLXDC2 PODNL1 POSTN PPIC PRELP PRPS1 PRSS23 PTPRQ PTX3 PYCR1 RAB39B RASSF9 RBP1 REEP2 RHOD RIMS1 ROR1 RPL22L1 RPS4Y1 RTKN2 SAMD11 SCFD2 SCN2A SCN9A SCRG1 SCUBE3 SEC16B SERPINE2 SERTAD4 SESN3 SFRP4 SGCD SLC12A8 SLC14A1 SLC16A9 SLC45A1 SLIT3 SPARC SPATA18 SPOCK1 STK38L SULF2 SYNDIG1 SYT12 TAGLN TET1 THBS2 THSD1 TINAGL1 TM4SF20 TMEM59L TP53 TP53I3 TPD52L1 TRO TSPAN2 TUBB3 TXNDC16 UACA VCAN VWA5A

Column: 13075_2019_1894_MOESM3_ESM.xlsx-DOWNREGULATED-Approved_symbol; 13075_2019_1894_MOESM3_ESM.xlsx-DOWNREGULATED-HGNC_ID
Caption: PBMCs and exposed to resting RA PBMCs, we observed 847 DEGs in total, with 2**3**  Table S3. Number of reads successfully mapped and assigned to the metafeature “gene” per sample. (XLSX 3343 kb)
Genes (241): ABCA8 ACAN ACOX2 ACTA2 ACTG2 ACVR2A ADAMTS12 ADAMTS16 ADAMTSL1 ADRA2C AFF3 AKAP6 ANKH AQP1 ARID4A ARMH4 ARNT2 ASB5 ASIC1 C17orf107 C3orf80 CACNB4 CC2D2A CCDC28B CCDC80 CCDC85A CD248 CDH6 CDKN2B CFH CFI CHST6 CLEC3B CMKLR1 CNKSR3 CNTNAP3B COL12A1 COL14A1 COL15A1 COL1A1 COL1A2 COL21A1 COL2A1 COL4A1 COL5A1 COMP COMTD1 COPZ2 CPA4 CRABP2 DCLK1 DEPTOR DLX2 DLX5 DNAI3 DNAJC12 DSP DYNC1I1 ECM2 EFEMP1 EFNA5 EFNB3 ELN ENDOD1 EPGN ERG ERMN EXTL1 EXTL2 F2RL1 F2RL2 FAIM2 FGF14 FGFR1 FGFR2 FHL1 FKBP7 FLG GALNT1 GALNT10 GALNT16 GALNT5 GASK1B GDF6 GDPD5 GLS GLS2 GPAM GREM2 GRIK2 GRIK5 GSTA4 HACD4 HMCN1 HOMER2 HRCT1 HSD17B6 HSPB6 HSPB7 HTRA1 ID3 ID4 IFITM10 IFITM2 IGF1 IGFBP6 IGSF1 IRAG1 ISLR ITGA11 ITGA4 ITGA8 ITGBL1 ITIH5 JAG1 KANK1 KAZALD1 KCNN4 KDELR3 KIF26B KLF4 KLHL13 KRT16 KRT17 KRT18 KRTAP1-1 LAMB1 LDB2 LDHD LDLRAD4 LMO7 LMOD1 LRRC17 LSAMP LSP1 MAGED1 MAGI1 MAMDC2 MAP3K7CL MECOM MEST MEX3B MFAP5 MGARP MGP MMP11 MMP16 MN1 MRAP2 MYORG NALCN NAP1L3 NCAM2 NDRG4 NPM3 NPR3 NPRL3 NREP NRXN3 OLFM2 OLFML2B OSBPL7 P2RX6 PADI2 PAPPA2 PC PCDH10 PCYOX1L PDE11A PDE5A PFKFB2 PIEZO2 PKIB PLA2G5 PLAC9 PLD5 PLXDC2 PODNL1 PODXL POSTN PPIC PRELP PRPS1 PRSS23 PTPRQ PTPRR PTX3 PYCR1 RAB39B RASSF9 RBP1 REEP2 RHOD RIMS1 ROR1 RORA RPL22L1 RPS4Y1 RTKN2 SAMD11 SCFD2 SCN2A SCN9A SCRG1 SCUBE3 SEC16B SERPINE2 SERTAD4 SESN3 SFRP4 SGCD SLC12A8 SLC14A1 SLC16A9 SLC45A1 SLIT1 SLIT3 SPARC SPATA18 SPOCK1 STK38L SULF2 SYNDIG1 SYT12 TAGLN TET1 THBS2 THSD1 TINAGL1 TM4SF20 TMEM59L TP53 TP53I3 TPD52L1 TRO TSPAN2 TUBB3 TXNDC16 UACA VCAN VWA5A
